Source: Rummagene, which extracts columns of genes from supplementary tables. Genes are given as human symbols even where the study used another organism, and not in the table's order.

Genes (10): ERBB2, NRG1, KRAS, ALK, ROS1, STK11, EGFR, BRAF, NTRK1, RET
Column: mmc1.docx-0-Unnamed_0

Paper: PMC11214995
